Gene lists read by software from the paper's tables and supplementary files (Rummagene). Names were converted to human gene symbols, whatever the organism studied; row order is not kept.

Genes (9): KLF9, MST1, GSTA1, HR, EPAS1, ALPI, PCK1, HIF1A, SLC16A6
Column: pone.0052407.s009.xlsx-Sheet1-Gene_Symbol
Caption: Instrument using SYBR Green Mastermix (Roche). The sequences of the primers are listed in **Table S1**  PCR primer information.(XLSX)  Click here for additional data file

Genes (1743): ADAM19, WASF2, ASPHD1, SERTAD3, DEPP1, SNTB1, C1RL, SPRR1B, IL13RA1, UBALD1, ALKAL2, ESAM, AUP1, DGKQ, U2AF1, F2RL1, MXD1, LRRC8E, YDJC, SLC25A16, MBL2, ANTXR2, TRAPPC2L, CEBPB, PEX39, SERPINB8, FCER1G, BKGD, APOC2, NACC2, CD163L1, EIF5A, MSMP, PAFAH2, TPMT, RANGAP1, MTOR, BSDC1, ZNF580, ASL, CDH1, CD79B, PAWR, NPAS1, NBPF1, FBXO6, SOX5, CPD, RETREG2, WASF3, ADGRL2, GCH1, KIAA1671, CALB2, NME1, SOX13, FXN, OSBPL9, KIAA1143, ZBTB40, ASB7, CRADD, FBRS, ALDH1A1, DOCK5, QKI, SCGN, POLR2J, SCGB1D1, CIZ1, SQOR, PLXDC2, ANKRD16, LAIR2, PPP1R35, UBE2G2, NDUFAF5, UTRN, HRAS, GPATCH3, ENTPD5, SDC4, TMEM50A, COMMD1, COQ10A, GSE1, TP53INP2, SNX15, INSIG2, F7, UBXN2A, CDKL3, BRI3BP, PARD6B, RNPEPL1, ITGA2, ECI1, SEC14L1, ILRUN, ZDHHC18, FBXW4, CDC14B, PROM1, KIAA0930, MRPL20, HS2ST1, CCDC50, CDK2AP2, ZNF33B, NCKAP5L, DCLRE1C, CRACR2B, PSMB6, RPGR, CRNN, ATAD1, ODF2, ZSCAN20, ZNF816, NES, VCP, ATG2A, GOLGA2, APOOL, MYRF, VPS37D, TBC1D22B, DENND1A, CKMT2, PHYKPL, LPIN2, RRAS2, ZRANB1, VAC14, VAT1, TMEM231, ST6GALNAC4, PTP4A3, TRAF6, KEAP1, STX1A, HINT2, SAA4, DEFB119, NFKBIB, ITIH2, WFDC10B, STYXL1, SINHCAF, GPR3, NUS1, EHD4, LIN7A, RPL21, TULP3, DIP2A, NCBP2, TP53I3, HPS1, MTAP, SDHAF4, PIM2, NT5DC3, PRDM2, NEDD9, DEPDC7, GNB1L, SMYD5, DOHH, LIPT1, YEATS2, SLC31A1, PPARGC1A, HSD17B2, ZNF433, GJD3, MYO1A, TNRC6B, GZF1, GFI1, ABHD4, TNNC1, CCDC47, RPF2, TMEM51, CPLX1, PIGN, ERBB3, PAEP, RASSF7, BEX1, CNKSR3, ATP6V0B, RAP1GAP, TBC1D8, SLC7A9, SPDYC, HYLS1, RBM28, NXN, SLC22A7, MOGAT3, ZNF296, DNA2, NAE1, WDR38, P4HB, SNRNP200, RNF44, VPS26B, ASGR2, EVPL, FOXA2, TDRP, MIER2, CYP24A1, ZNF664, NIP7, COA6, MASP2, DUSP8, TFF1, H2AC6, EPHA2, ZNF407, TRIM47, PPP6R1, RNF141, RPS6KA1, COLGALT2, ABHD18, STX5, GUF1, ISG20, MRPL23, PEX19, MTMR14, SLC20A1, NINJ1, MAGEA11, SMIM29, TMEM106A, AP1B1, DEPDC1B, ETNK1, CD58, VWA1, ZFAND2B, PRR13, GAS2, SLC2A2, NQO1, NSMCE2, MEAF6, RPL29, CA5A, B4GALT4, LNPK, LYVE1, DHRS3, HP1BP3, CLDN9, LY96, ACVR2B, DGCR2, ATG9A, TALDO1, RNF25, FAM184A, ANO9, CCNT1, MPV17L2, PSMD14, PANX2, SOD2, LFNG, BCAN, OPA3, MBD3, EMILIN1, PDGFB, ADM, TNFSF9, AKAP19, SMAP2, NME1-NME2, ZNF703, EDA, QTRT1, SH3BP1, CDK5R1, CLPX, SPOP, AQP8, ENTPD1, RAPGEFL1, GPR146, NAA10, SAT1, C3orf22, PHLPP1, PXMP2, XRCC6, CDC42EP2, SLC38A10, HOXD1, RGS14, RIPPLY3, ABTB3, BAZ1A, NOC4L, EMC6, CTRL, FKBP14, DCBLD2, GOSR2, RBMS1, CAB39L, FAM131A, XPO4, FOXO1, JAG1, SLC66A2, WTAP, PGF, LRRC3, FAM222A, HS3ST3A1, MIB2, LDLRAP1, CAP1, SEMA6B, NFATC3, MYO7B, ATG4A, ZNF442, PDE9A, NRAS, PLG, PEF1, PLIN2, CSNK2A2, DOK6, RAB3B, MX2, HAMP, HAAO, GNL3, ITGB2, GAB2, TOMM34, NSFL1C, MORN4, RNF123, LSM14B, ZFP82, GAD1, DEDD2, MAP1B, CLN8, RUNX1, SPCS3, GPX7, MGRN1, RANBP3, APOB, ZNF32, TRIP10, ORMDL3, MPG, SLC66A1, RBM18, SLC38A9, RAB43, TRAPPC4, DBNDD1, SHROOM2, MTA2, GADD45A, TMEM186, SLC35D4, ASB13, MAL2, SPATA20, CYP2S1, SMIM43, SLU7, DNPEP, MED15, ANKRA2, SULT2A1, DNAJB9, HIBCH, GALE, RPS6KL1, UBOX5, ATP6V1G1, AK3, NELFCD, SHANK3, ITPK1, FRRS1, NOTUM, HBEGF, CISD2, RNH1, SCAMP1, CLDND1, GGCX, IKZF5, PRSS8, HNRNPL, QSOX2, MRPL10, FAH, PSMA5, ADGRG6, GCNT2, FBXW2, ITGB5, WNK2, PSTK, CENPV, REXO2, KDM5D, KCNF1, ADAM9, VAMP5, RPL41, PUM1, ATAD3A, RCC1, TANGO2, MGST1, DGUOK, OTUB1, RPS15, CTSB, TMEM170A, VMP1, CLK3, SLC68A1, SH3BP4, HIP1R, LYG1, DECR2, PROC, EXT2, XYLT2, NGDN, ENDOD1, B3GAT3, TJP2, CCNQ, AKR1C3, HYOU1, UGCG, FZD5, COA4, STAP2, UPP1, KHK, SCRN1, SLC5A6, ATP6V1E1, H1-0, DOT1L, XKR8, C6orf52, THOC5, STT3A, A1CF, RPL37A, HGFAC, DNAL4, MAPK8, CRB3, ZMYND15, PPP1R14A, TIMMDC1, BEST1, GLTPD2, ZNF787, FBXO30, SENP5, OTUB2, ARHGEF2, PTPA, GNG5, STK10, CFAP69, PLBD2, NRBP1, IDH3A, TGFBR3, COL9A3, SERPINF2, NR1H4, PDIA4, MAP4K3, DDRGK1, TAS2R38, ELOA, MAGEH1, MUC6, NBL1, DPAGT1, SERINC3, PSAT1, ELOC, WIPI1, GPHN, FREM2, LCN15, ERLEC1, KRT8, NEK8, MRPS26, GPAM, CDKN1A, GLRX3, CTSH, LPCAT2, VSIG10L, RAB10, GDE1, DUS4L, ARFGEF2, SLC6A6, STXBP4, PPP1R15A, RHBDF2, EXOSC6, PHKA1, SLC38A12, ID2, BORCS7, OSCAR, EPDR1, BBS7, LUC7L2, ACTR1A, SPRY4, CNTNAP1, EIPR1, SMN2, LETM1, CARD9, HCN4, ZNF10, ABCB1, MSRA, WWOX, P2RX1, TRIM14, LNPEP, CD7, NABP2, RNF148, SETD4, MED16, RRM2B, BCAT1, GNAQ, TXNRD1, EIF4EBP2, C15orf61, ERLIN2, PSME4, PARL, ODAM, ARSL, SH2D5, CMTM7, PER2, COX11, ARL6IP6, FNDC4, DCAF1, CERK, RALB, GNG4, TAX1BP1, HCST, RPL24, EPGN, GAA, AGMAT, TSPAN4, SHB, MAPK13, BOLA3, HAX1, NOS3, ABCB9, PYCR1, ECSIT, ITGB1, DDX19B, GSR, EMG1, SGPL1, GPC6, GOT1, PIK3CD, RBP4, GATC, USP7, COASY, ASAP1, WHAMM, TMEM38B, DHDDS, ATP1B1, C1orf122, ZNF256, ASB4, C2CD2L, HCAR1, MED30, RBM24, BOLA2, PML, CAPN15, OPLAH, TOMM22, NPTXR, STAU1, MAZ, APRT, NUBP1, COBLL1, FUCA1, AKNA, REC8, CTNNB1, DPY30, TEAD4, ATP6V0E1, GALR2, PSMB3, SIRT5, DPP9, CCDC27, PPP1R13B, SLC2A8, ATE1, NR2C2, ZGPAT, NDUFB4, RAB5C, COQ10B, CCDC120, YBEY, RUFY3, DNAJB11, LARP6, MREG, DYRK2, GART, FYTTD1, MYH3, EPCAM, DIAPH2, ATXN3, NADK, TPM3, CTC1, FKBP1C, RPL26, PLEKHM2, GDF15, NCEH1, STRN4, SHFL, ATP6V0C, OGFOD3, RSL24D1, PARP4, NIPA2, MAFF, UCHL3, RAB21, KCTD14, DTNB, STK40, ACOT8, GTPBP2, TRAK1, EPB41L4B, CYGB, LUC7L, TRIM33, CACNA2D4, VEZF1, UBR2, TMEM116, TBX2, LYRM4, DNAH5, SMOX, RSPRY1, MLXIPL, LPA, CPVL, STOM, ABHD14B, ARRB1, ZC2HC1C, UBALD2, DFFA, POLR1G, SLC16A6, SLC10A7, PSMB10, HNRNPC, PCBP4, PEMT, EYA3, LAD1, SCAMP5, CXCL16, ICOSLG, TCF7L2, PLEKHB2, KCNJ14, NPTN, MPV17L, GSDMB, RNF166, CTH, TRIB2, MGAT4A, SLC22A3, DEAF1, SOAT2, ACOT7, SNU13, PIGL, UGT2A3, TBC1D4, DLX3, FCGRT, MID1IP1, TBC1D16, RASGRF2, MYO1D, SLC1A4, PPP1R7, RPIA, ODC1, ADAMTSL4, TMEM198, SAE1, ZNF564, S100A13, SLC19A1, DNAJC3, LAMP2, ATP1A1, SNX8, RPS4Y1, RDH12, SLC2A1, TTYH3, BRPF3, RASL10B, CAPN12, PHLPP2, SCML1, PIK3R1, FBXO2, IQCF5, EIF6, PES1, LYPLA2, ZNF136, FICD, SLC25A30, NR5A1, VLDLR, SBF1, NET1, PRR5, KRT18, TMED6, ABCC1, ASNS, ENOPH1, COMT, SERPINE2, CACNA1H, TMEM222, RND1, DESI1, PKN1, SUGCT, ELF3, IRF9, CARD19, CCND2, BEX2, TRIB1, ISCU, CREBRF, POLB, UBFD1, SLC17A1, TAF13, PON3, TUBG1, GCNT3, RIT1, TMED5, STARD5, CLDN12, TFIP11, FBXO34, STXBP6, PARD6G, FRMD5, OR11L1, PLEKHA3, B3GALNT2, SPRED2, EWSR1, TMEM123, INPP5A, ARSG, PIWIL2, WWP1, RFNG, COL9A2, SIAH1, FLII, ZNF251, SEMA6A, SLC7A10, USP31, LSM14A, FLCN, STK16, UBIAD1, TOR2A, ARHGDIA, COQ7, SLC2A9, ZNF143, ADCY9, CNPPD1, RNF185, DHRS11, CTU2, CZIB, CBL, SRM, APCDD1, SOX8, SLC6A4, TENM4, CMTM8, ABT1, AMFR, ATIC, ADH6, PCMT1, SLC38A3, NDUFAF2, ZCWPW1, ATP6V1H, FAM20A, NHLRC2, WAS, ASXL2, ABCC2, PTPN11, ACTRT1, PEDS1, ADSL, ASAP2, BAX, PTPRK, TET1, QTGAL, MRNIP, STEAP2, HAL, ZMAT3, ASPH, FHIT, PRAP1, LTN1, SCAND1, CNNM1, MIIP, SLC38A7, ALPK2, NOP9, SLC35F6, FAM89B, ACSS1, PSMD12, PLD1, RIPK3, AFDN, LRRC61, PRMT1, COL6A2, KLC2, ATP2A2, SLC4A2, SORL1, INHBB, CFAP298, CCNH, CCNYL1, SNAPC2, CLCF1, GAR1, TMEM127, CENPM, EIF5A2, AK2, MAGI1, DRC7, SMG5, RIMS3, FERMT1, THOC2, SNRPB2, DUSP14, PPTC7, ACP6, ZNF629, HKDC1, TRMT10B, ALAS1, KLHL5, SFXN4, AGT, BPNT1, KLF6, GTF2B, FTCD, APOC1, SMARCD2, HUS1B, BCS1L, CCDC93, AKTIP, ZFYVE27, TSLIG2, MTMR3, TSPAN14, IMPG2, PUS10, SLC39A3, GIT1, AP3S2, ZSWIM9, CPTP, INPP1, CEP170B, FZR1, INF2, SPATA18, ARIH1, ZNF165, CSNK1D, HEXA, GFPT1, EHBP1, HABP4, SON, CD68, DHX32, SLC39A14, RNF220, ABCC4, PYGB, CTTN, DDHD2, IL17D, UQCR10, GRAMD4, IFNLR1, ZNF213, STX3, ZSCAN32, BAIAP2L2, CHM, FAM43B, ZFP36L2, UBASH3B, TTC39B, RAD23B, RILPL2, IRAK1, S100A16, RIOK3, OSGIN1, C5AR1, SMARCB1, AKR1C2, TNFSF4, ZNF672, SPRYD7, ADH4, SNRPC, GCLM, TNRC6A, USP11, MKKS, LRRC1, BTG1, CABLES1, ARID3B, PDLIM5, VWA8, CRLF3, MAPK1, NDRG4, LEF1, WNK3, ZFP37, CHMP4A, MTURN, WDR45, ZNG1E, ZNF655, TBC1D20, PGM3, USB1, DUSP26, AHR, ADAM17, SLC25A42, ORAI3, FRMD3, RRAGC, MRPS10, MTM1, RNF41, DCXR, PRNP, CAMTA1, KCNG3, SLC7A11, NAAA, SPAG7, KCNN3, LZIC, EIF4G3, IL32, OVGP1, ASTN2, PSMA6, FOSL1, COX10, SLCO2B1, BCAM, SESTD1, STAM, CXADR, NGEF, ZNF280A, TFPI, JAM3, WDR55, PRR22, CIDEC, CTSC, SEC23A, CSK, CLEC2D, KYNU, PRKAB2, IL6R, SPA17, SH3BGRL3, BEST4, RAB3IP, JMY, MIA2, VRK3, PLCXD1, MKLN1, DKK1, UBE2O, ZNF626, CHST7, PDGFRA, GBA2, CERT1, DPM2, INPP5F, MICAL1, TCP10L, DGKG, CRYZ, RBP5, IGFBP1, TNFSF12, H2AZ2, NAALAD2, CDC42EP1, SLC25A22, EIF2B4, TNFRSF10B, CPLX2, SLC23A2, MMD, TM4SF5, NCOR2, HDDC3, KDM5C, FNIP1, TWF2, OSBPL8, FKBP1A, PLS1, GNB1, B4GALT3, PPFIA1, WIPI2, RPS24, RSPH3, TGM2, NPB, AP1S2, SOCS7, TEX261, RNF144A, ECHS1, MRPL28, UBE3D, ZNF101, H2BW2, CRAT, PDZD8, CYP4F12, DRAM2, SUSD2, HADHA, SP2, EEA1, EDEM2, CD151, SERINC2, C5orf15, VAMP8, STRBP, GRB7, SLC6A14, KAT8, AIFM2, TNFRSF10D, CDA, ATXN7L2, VPS33A, MRPS23, SZRD1, CCDC9, ZSWIM5, ZBED4, ZFAND3, KARS1, CLCN6, HIC2, IGF2R, ANKZF1, ELL, MED24, DPH6, CRAMP1, BMP4, ATP5MC3, TMEM129, PKD1, GOLT1A, JUN, HMOX1, CTNNBIP1, MRPS12, NOMO1, C4orf50, FADS3, COMMD2, DCAKD, ZSCAN5A, LRP8, TMBIM1, GLRX, MRPL57, ERCC1, SMIM11, RSRP1, HLCS, ATP13A2, KIF7, RHOF, APLP2, RALGDS, KLHL28, INPP5D, TMEM184B, ZNF483, ACSL5, TFE3, EAF2, MAPK8IP2, OAF, CLTB, NUDT3, VSIG10, AZGP1, MRPL2, TBCC, KLF15, RNF11, TOB1, SEC63, SLC2A6, RPS23, RBBP8, KISS1, FOSB, HRC, C17orf58, HMGA1, TBL1X, SHANK2, ELK4, CADM4, TLNRD1, CEMIP2, FZD4, PHB1, HBP1, CEACAM1, RCBTB1, RENBP, PLXNA1, RCE1, CCNY, RASSF4, YPEL3, TMEM192, ACADSB, KLF11, MGME1, NUTF2, STOML2, EGR1, MAP1LC3B, KRT23, LOC102724197, TMEM259, TRPV2, GRINA, SLC16A5, ZNF701, IFNAR1, C22orf39, RNFT2, MED8, NR2C2AP, AKR1B10, GSTO1, ESPN, GATD1, ZNF695, ALG8, KDM6A, ARHGAP10, FGFR3, PIM1, PHAF1, DIDO1, ZNF670, SLIT2, EEF1E1, GYG1, ATP6V0D1, PRKCD, ECE2, ACSL3, PEX14, FBXL15, RAB1A, PNPLA2, LIN28B, SLC22A15, DPP3, NID1, SFXN5, FLAD1, IRF1, FBXO33, OSTF1, SULT1A2, EBNA1BP2, PHF7, N4BP2L1, JMJD6, SLC1A5, PSMD2, CFAP68, IFNAR2, GPT2, PKLR, HSBP1, SMDT1, ITSN1, PLA2G15, PPP1R27, EIF1AY, TLCD5, SAMD4A, MMP15, RWDD2A, MXRA8, LIN54, TUBB3, CEP43, PPM1K, RABGAP1, TASP1, SLC26A8, TIPE3, AP5S1, S100P, STEAP1, CDIP1, BCOR, APBB1IP, FOXP1, MED19, PCK2, SLC52A2, ARHGEF12, ATP5MC1, ATN1, FHIP2A, PIGU, LSMEM1, CORO7, ARL2BP, FOXRED2, SPAG9, SRPRA, CHMP4B, FBLN1, CLDN1, BID, MTSS1, DTD1, FOXRED1, EXOSC5, RNF113A, NAA35, NOCT, MAP7D2, IQSEC1, UCK2, EVA1A, ZBTB17, SLC43A1, PPP1R8, SLC25A15, QPCT, ARMC12, IDE, ALDH3A2, PLCD3, PLEKHF1, GHITM, KATNA1, UBL7, ETV5, LCOR, SARS2, CEP20, HGS, ZNF746, PPM1G, BIK, TCP11L2, RALGAPB, OSGIN2, NUDC, RCAN3, ABHD12, NAB2, SF3A1, APBA3, ETV3, AASS, TRAPPC6B, DMD, CYP27A1, CLCN3, FIG4, CLDN6, ZPR1, LRRC8B, AGAP3, MSI2, PRDM9, NIPAL3, CHRNB1, STK39, NSUN3, SERPINC1, EIF3D, LCLAT1, KMT5B, SLC35A2, MMP3, LRRC28, LAS1L, RAB37, ZMYM5, SPCS2, LIMK2, ZNF549, DEF8, TMEM150A, PPP2R5A, SNX24, SIRAL1, PHACTR2, FER, CD302, FGF17, SEC23B, MDM2, SLC9B2, SLC4A7, EPS15, NR0B2, CASP7, MBNL3, ATXN1L, KATNB1, UBTD2, CDHR2, PGC, MAN2C1, FXYD2, ADK, RAB30, IL1RN, DCUN1D2, C2CD2, KCTD13, SSR2, NXT1, SIRPA, ZFPL1, ARPC2, EIF3I, SCNN1A, CELA3A, PLEKHA1, PCK1, CYB5A, ZNF669, VASP, CLCN5, ALDH2, CMC1, MBNL2, ZNF134, LARGE1, FOXP4, MICALL1, RRP12, STIM2, SOX18, CANX, SLC35F2, DYNLL2, GRK6, LIN37, CPN2, RAD9A, VPREB3, RPS7, UGT2B7, RPAP1, MYO5A, UNKL, ZFAND2A, NOP14, BTBD7, RNF10, CYLC2, SPG7, PDLIM3, OAZ3, ISM2, GTF2F2, SPTLC1, CLGN, CHST9, HES1, TSHZ1, NR1D2, ATP6V1C1, TMC8, PRKAR2A, DOCK7, HSCB, ZNF513, FES, CASK, HNMT, CHRAC1, BRWD1, USP3, LGTN, ALG3, LYRM1, DNHD1, SNRPB, TNPO3, TTC7A, RMND5A, TNFRSF1A, TTLL12, ENPP3, ZNF823, PCGF1, IER5L, PECR, SNRK, ARID3A, TRIM8, RERE, SCYL1, DCAF17, AACS, ATF2, ZNF524, MPZL1, FUS, CCNB1IP1, MIDN, TOR1AIP2, DUSP4, FRAS1, INTS11, SLC17A2, TMEM86B, CCT6B, ARG2, PAX8, SPSB1, ATP6V1B2, PAN3, CPNE1, ACOX2, ZNF77, SF3A2, MTMR11, ZSCAN2, CCL23, SYNE3, DSC2, MVP, MOSMO, TNC, FURIN, BCL2L11, SLC7A6, SCARF2, DLC1, H2BC15, NPC1, PAXBP1, GATA4, ADM2, AAMP, RCOR2, LRRFIP2, KRTAP3-1, QPCTL, PTPRA, OPRM1, ZNF598, APOC3, YRDC, CTIF, COL8A2, FKBP5, HES5, L1CAM, TMEM167B, SUGT1, ZNF792, CCDC28A, TIMM17B, HSD3B7, LRRC42, BRD1, SMIM14, SLC49A4, FMNL3, SIX4, FRAT2, PLEKHF2, PANK4, CCDC124, SIN3A, BLOC1S2, SNORC, MKRN3, MYBBP1A, ERMP1, PTPN4, KBTBD8, PLEKHN1, WASL, HNF4A, LIPG, RBPMS, ARSA, DKK4, FAM180B, LRP6, LARP1B, RFFL, SCAMP2, ARSB, PWWP2B, FOXN3, HPS4, MARF1, TES, PARK7, CDKN2D, MCOLN1, BCCIP, AFMID, ST7, AGPS, PPARD, ZFP36, RAB11FIP5, ZNF609, FAM91A1, SHBG, ZNF280B, RHPN2, RAD23A, ABCC6, ENTPD2, COPS7B, PTDSS2, FAM162B, TRNP1, GUCD1, NECAP1, GCKR, RPL36A, OAT, ALG2, NPM2, MAGOH, NEO1, MAP2K5, CLP1, TOLLIP, ABCB4, RNF125, AGO1, AGO3, PHETA1, PIP4K2C, SLC6A9, RORA, ZMAT5, PAQR8, DUSP22, TAT, MAFG, BOD1, CBLB, CILK1, PTRH2, LIX1L, CMTM3, OGFOD1, CERS6, CRYAA, MAP4, FKBP8, PTPN23, KHSRP, FBXO25, GPD1, GAREM1, TMEM268, BCAP29, RAB2A, DAGLA, ADAMTS2, TACC2, GPR83, GPS2, ERO1A, ARSD, ETFB, NUPR1, COLEC12, RBCK1, G6PC1, COX15, TMEM108, CNDP2, HINFP, ZNF704, ATOSA, ALDH1L1, EIF4EBP1, CHFR, CDC42, UBR3, VKORC1L1, NKIRAS1, CDK5RAP1, NT5C3B, CKM, RPUSD3, R3HDM4, UBQLN1, HOMER2, WDR33, NKX2-5, SLC41A3, STARD13, WDR4
Column: pone.0052407.s010.xlsx-HepG2-TRA-GeneName
Caption: (I) relative to basal gene expression levels in parental cells (Methods and Fig. 10/Table 1/**Table S2**)  TR regulated gene pattern information.(XLSX)  Click here for additional data file

Paper: PMC3536777
